Gene lists read by software from the paper's tables and supplementary files (Rummagene). Names were converted to human gene symbols, whatever the organism studied; row order is not kept.

Genes (10): MT-ATP6 MT-ATP8 MT-CO1 MT-CO2 MT-CO3 MT-ND1 MT-ND2 MT-ND4 MT-ND5 MT-ND6
Column: cddiscovery20154.nxml--mt_Gene
Caption: and miR-146a-5p had 19 potential targets on mitochondrial mRNAs, rRNAs, tRNAs and non-coding regions (**Table 1**)  miRNAs’ potential targets on mitochondrial rRNAs, mRNAs, tRNAs and non-coding regions12S RNA16S RNAND1ND2ND4ND5ND6COX1COX2COX3ATP6ATP8CytbtRNA AlatRNA GlutRNA GlytRNA Ser(UCN)tRNA Ser(AGY)D-loop

Paper: PMC4979498
